Gene lists read by software from the paper's tables and supplementary files (Rummagene). Names were converted to human gene symbols, whatever the organism studied; row order is not kept.

Genes (39): DNMT3A, CTNNB1, SF3B1, PTCH1, CDH1, KEAP1, TP53, BRCA2, RB1, FGFR3, KIT, TERT, EGFR, BRCA1, APC, FGFR2, SMAD4, ALK, PIK3CA, FOXA1, ARID1A, GATA3, MSH6, TSC1, FBXW7, KDM6A, SMARCA4, TSC2, MET, ESR1, AR, CDKN2A, KRAS, STK11, NF1, ATM, ERBB2, BRAF, PTEN
Column: 41591_2024_3195_MOESM1_ESM.pdf-3-Unnamed_0

Paper: PMC11405286
